Gene lists read by software from the paper's tables and supplementary files (Rummagene). Names were converted to human gene symbols, whatever the organism studied; row order is not kept.

Genes (5): DDIT3, XBP1, HSPA5, ATF6, GAPDH
Column: main.nxml--Gene
Caption: subsequently by 2−ΔCq. Primers were designed by NCBI and confirmed by In silico PCR (**Table 1**)  Primers: Designed by NCBIGRP78eIF2αXBP1ATF6CHOPGAPDHβ-Actin

Paper: PMC6728727
